Paper: PMC9524311
Source: Rummagene, which extracts columns of genes from supplementary tables. Genes are given as human symbols even where the study used another organism, and not in the table's order.

Column: 11046_2022_Article_659.nxml--Geneticdefect
Caption: with TM infections, that is, CD40 ligand deficiency (12 cases), STAT1 GOF (11 cases), STAT**3**  Reported inborn errors of immunity in HIV-negative children with T. marneffei infectionSTAT1ADACD40LGSTAT3IL2RGCARD9IFNGR1RELBNFKB2
Genes (9): RELB, CD40LG, IFNGR1, CARD9, IL2RG, ADA, STAT1, STAT3, NFKB2
